Paper: PMC9821982
Source: Rummagene, which extracts columns of genes from supplementary tables. Genes are given as human symbols even where the study used another organism, and not in the table's order.

Column: molecules-28-00235.nxml--Formulation
Caption: applied. The best fit model was chosen based on the correlation coefficient value (R2). **Table 6**  Kinetic model of ETD release from designed gel formulationsZero-OrderR2F1F2F3F4F5F6F7
Genes (5): ATP5PF F2 F3 F5 F7
